Gene lists read by software from the paper's tables and supplementary files (Rummagene). Names were converted to human gene symbols, whatever the organism studied; row order is not kept.

Genes (50): ADGRG5 BIK BMP4 CDC42EP5 CKB CNR1 COLEC12 CRYAB CST7 CXCL9 DNAJB1 DSC3 EDNRB EHD3 ENPP7 ERICH3 FOXG1 FOXJ1 FOXL1 GDF3 GPR4 GPRIN1 HOPX HRH2 HSPA1B HSPA2 HTR6 INA KLF11 LTB MGST2 NRN1 NUAK2 PLPP2 PNMA8A PODXL2 PPP4R4 PRR5L RABEP2 RAP1GAP2 SERPINA9 SNAI1 SNTA1 TACSTD2 TSKS TSPOAP1 ULBP1 USP43 VPREB3 WNT11
Column: supp_gku310_nar-03519-met-n-2013-File003.xlsx-Pickrell_data-Unnamed_0
Caption: SUPPLEMENTARY DATA

Paper: PMC4066750
